Paper: PMC6371455 (part 1 of 3)
Source: Rummagene, which extracts columns of genes from supplementary tables. Genes are given as human symbols even where the study used another organism, and not in the table's order.

Column: 13059_2019_1644_MOESM8_ESM.xlsx-b_day_3-ENSG00000163867
Caption: splicing categories: (3) overdispersed, (4) underdispersed, and (5) multimodal (Fig. 3a, b, Additional file **8**)  Table S7. Assignment of splicing categories to cassette exons for both tissue types. a. Splicing categories in iPS cells. b. Splicing categories in endoderm cells. c. Splicing category changes between iPS and endoderm cells. d. Splicing categories in mouse serum cells. (XLSX 297 kb)
Genes (2203): HNRNPK, FBXO38, IQGAP1, SNRPG, KIAA0319L, SYT1, WDR41, CCNH, CGGBP1, FBXO11, ZYG11B, CLTC, ATP5PO, NTRK1, NUDT6, LUC7L, ELAC2, LARP4, STAU1, LRRC42, ACTR3, SACM1L, NCAM1, MRPL30, RAB5A, TMEM120A, MAP3K8, ZNF506, NFAT5, DTWD1, SRR, MCCC1, PIAS4, WWC2, IFNGR2, ALDH3A2, ACP1, CPNE3, NCOA3, SPAST, BCAP29, GNG7, PDHX, EXD3, SUGP2, UBE2E1, ACTR1A, PRCC, RINT1, HTATIP2, LPIN1, SUPT16H, TMEM128, COPS5, PLOD3, CIAPIN1, SLTM, ATXN10, GGA3, NR1D2, ZNF354A, CHMP2B, SMIM8, INTS14, SEPTIN10, USP16, ZRANB2, LRRC75A, YIPF4, SMN1, ZNF134, GCA, PREPL, DGCR2, EXOSC9, VPS29, ZSWIM7, POLR3D, SLC20A2, ZNF721, EIF6, PCMTD1, NAA50, CALM2, PAPOLA, NRP1, NDUFA12, POC1B, YBX3, PLOD1, MTRF1, APBB2, NEO1, DNMT3A, NDUFS1, RPS6KB2, OARD1, VANGL2, MAPK3, TPM3, NPEPPS, HSPA9, GSK3B, CPPED1, BMF, PODXL, NAA25, USP14, ICMT, TMEM135, MDM2, CAMTA1, STYXL1, PTK7, DCAF7, SCMH1, ENY2, NCAPH2, CRBN, ANKDD1A, BPTF, DARS1, MACROH2A2, UBE2V2, RAB1A, KXD1, TRAP1, RNF10, PIGL, SRSF9, PRKDC, NDEL1, BTF3L4, RIOK3, ZC3H8, TTC3, EFCAB11, SUPT6H, BLMH, ADRM1, OAZ2, NSUN4, NSRP1, ERCC8, PARPBP, GTPBP1, ZNF23, KTN1, NETO2, GYS1, ALDH2, ITGB5, BCAS4, CCNB2, BCL11B, RB1CC1, SEC61A2, COQ5, XPNPEP1, POLL, LITAF, PSMA1, EBPL, STX17, CCNG1, HEXB, CLIP2, TM9SF2, AARS1, MMD, RLIG1, BCAT1, NFU1, PSMC2, USP47, CLPTM1, RESF1, PIGF, USPL1, YME1L1, RAP1GDS1, ETFB, STPG1, PHF10, HNRNPH3, TMEM68, ARFGAP3, ECE1, ABITRAM, ERGIC1, ATP11C, ETS1, GYG2, HSPA13, SPPL2A, PHC1, PPHLN1, WDSUB1, GSTA4, KANK1, DLG1, PLAG1, NPIPA9, NARF, SUN1, PMS1, FAM114A1, OFD1, NAPA, ELP6, NRXN3, EIF2AK1, ARL5A, FASTKD1, GLCCI1, METAP1, PRDX5, APP, VPS53, SAMD3, TDG, UBXN2B, STAT6, EPSTI1, RIPK1, AIMP2, ALG8, MTHFD1, KDM4A, RNMT, FGD6, TJP1, APLP2, DNMT3B, DNM1L, BUB3, CAPN7, UBE2Q2, RPL27, METAP2, RHBDD2, AMOTL1, ABCC9, CD164, ARHGAP17, GPHRB, MEIS2, FAM120AOS, TFG, PRPF38B, GSN, COPS4, RGPD5, NBR1, USP4, CDC16, POLI, DDX47, SDHD, SMS, MLF1, NDUFB5, GALM, SIPA1L2, AMACR, STK4, FOXJ3, ZNF85, TMEM126B, U2SURP, AASDHPPT, EIF4E2, GNS, CMC2, VPS33A, PIBF1, PDCD2, STK3, GOSR1, ZNF664, POLG2, ZSCAN18, RABGAP1, ZNF227, CENPE, CEP85, FKBP5, ATP11B, DYNC1I1, MTERF3, ANKRD46, SEPTIN9, ABCE1, PLRG1, SPIN1, PHYKPL, TMEM248, ABHD4, TAB2, HADH, PPIL3, MED6, ATP6V1E1, APOBEC3G, COG2, DIAPH1, RDH11, FNBP1L, TDRD7, MAP7D3, MAGOHB, CBY1, LGMN, CYTH1, PDZD8, CEP164, PPM1B, ANKRD13C, CHURC1-FNTB, POMP, WNK1, NEMF, STAU2, NFXL1, MINDY3, LDAH, DERL2, EZR, GTF3C5, UBE2E2, TULP3, MYEF2, TEX264, VKORC1, ZBTB40, PAFAH1B1, MEAF6, BIN3, PIP5K1C, SNX13, AGK, ATXN3, UBA2, APPL1, DCTD, RPA1, TRAFD1, PALS1, RBMS2, METTL3, OGFOD3, EIF2A, METTL4, PLPP1, METTL21A, GOLM2, SAE1, PLSCR1, KCTD20, NAB1, RTF2, TCN2, CDS2, CCNK, PARN, DDB1, TXNDC9, ATF7, DYNC2LI1, CCT8, ZDHHC20, GCSH, MRPL39, FRYL, BRWD1, CS, GABPA, ARPP19, DNAJC3, FNTA, GPBP1, CMBL, MTIF2, FXN, PDCD11, WLS, AKIP1, ITM2B, TMEM126A, PPP2R2A, PITX2, AACS, MPHOSPH6, HINT1, PPM1A, TAMM41, CMSS1, RDX, GCC2, MGST2, TRAPPC4, CAPRIN1, FLOT2, NUP58, USP34, ILK, MAEA, CACHD1, API5, CFAP68, ADD3, ZNF708, ARCN1, LRP6, ZNF468, TEX30, BTG3, C5orf22, CINP, CDK7, SHMT2, CCDC126, MTNAP1, HIBCH, PSMA4, KDM2A, PAIP1, WDR18, PRMT5, TRAPPC6B, FN1, COPS8, WDCP, HACD1, SNX16, YEATS4, PEDS1-UBE2V1, ATP1B3, TRIP12, TCF25, BSDC1, THAP6, PPP4R2, CENPO, KATNBL1, NRIP1, INTS3, ZNF322, ABHD3, LIG3, FKBP9, MVB12A, XRCC5, RO60, POC5, ARAP1, ASH2L, ACOT13, MAP4K4, ROR2, GOLGA8B, SCFD1, MAMLD1, AP1S2, MEF2A, MRM2, SRP68, IFNAR2-IL10RB, B4GALT4, KYAT1, HERPUD1, PTPA, NIF3L1, PKN2, RAP1B, PCBP2, INTS8, MMP2, RBBP8, TMED5, MFF, MTF2, RARS1, SGO1, SEC24D, NDUFB8, AMT, MON2, PHLDB2, CYB5R2, MTCH2, GALC, UBAC2, HUS1, TANK, DYNC2I2, IFT80, SLC30A5, TBC1D5, NAPG, NARS1, GAPVD1, SLC25A13, SSR2, DTYMK, CIAO2A, WDR25, SLC25A24, EIF4E, GCNT1, POLB, HAGH, PUM2, SLC8A1, LAMP1, METTL6, KMT2E, ZNF711, HNRNPUL1, MRPL3, TSPAN12, NPM1, METTL15, METTL9, MBOAT7, SHISAL2A, USP54, KIAA0753, UBE2C, STARD3NL, ATP6V1D, TNRC6B, PPFIA1, LSM2, R3HDM2, FEZ2, HDAC1, SFXN1, TCF3, MYL6, MED16, FBLN1, SIVA1, CDC123, ARMC10, KDM1A, RAB2A, PPP2R3C, SFSWAP, TSPO, MAT2B, CTNNA1, OXNAD1, RUVBL1, PLAA, NAA16, SLC39A8, CSNK1G3, C15orf40, SDHC, FARSB, ZNF562, ECD, DHFR, ATP2C1, SMAD4, FRMPD2, CEP68, ZNF692, NTHL1, PCMTD2, P4HA1, CNOT8, RIMOC1, HMG20A, EIF4B, STK26, DYNC1LI2, SKP2, ATP5F1B, RNF125, SPTLC1, ELF2, KRAS, ATL2, MRPS18B, C11orf58, GOSR2, CMC1, THAP12, MIMS1, OPTN, CDIPT, ZNF667, ERCC1, DHTKD1, ADISSP, MCCC2, LRBA, ARPC4, CHMP7, RBM26, UGGT1, REV1, TNPO1, H2AZ2, LMBR1, MRPL48, STAG2, ANAPC7, WDR1, ETFA, KDM5A, RPAP2, MAP1S, SRP72, PXDN, WARS1, PDCD6, TPM4, RRM1, PMM2, MSH6, DYNC1I2, SPRED2, BOD1, NT5C2, MYO1B, CEP170, ACO1, CALCOCO2, NSFL1C, OCIAD2, KCTD10, STAM, UPF3B, KARS1, SRRT, RANBP2, GOT2, ASCC3, MAD2L1, MYH10, PLEKHA5, SSBP2, SLC3A2, ACVR2A, DGUOK, COA8, DICER1, SANBR, FHIP1A, CDK5RAP2, COX10, ZMYM3, SEPTIN2, VAPB, GLB1, TOM1, PBX3, FAM221A, TPGS2, RRAGB, NUF2, CCT7, N4BP1, ARB2A, USP48, ACTL6A, CLCN3, DLD, PSMD9, NME1, UPF3A, ZNF567, PPP1R10, IREB2, ZNF532, ACAT1, BABAM1, UBE2G2, FKBP1B, GNPDA1, PIN1, G2E3, C21orf91, LMNB1, PCM1, WSB2, UAP1, SLC39A9, SRSF2, HSCB, FAM32A, PPA1, IFNAR2, AGA, UBE2W, IL6ST, SON, RNF170, PRADC1, IFT20, MARCHF6, EXOSC1, HLA-DQB1, SUCLA2, TTC17, THOP1, SUPT7L, TECR, NQO2, VCF1, TVP23C, GTF2H2C, COQ10B, RGPD6, HLTF, ACOT9, ATP2B1, HP1BP3, SLC44A2, SNX4, QDPR, PEMT, DAP3, ACADM, TNFAIP1, NELFA, QSOX1, BNIP2, GRB10, CAMK2D, ARRDC3, METTL5, PSMC1, RAD50, SLC30A9, SMYD2, SATB1, MYG1, APMAP, CEBPZOS, ZNF561, RHOA, SNX3, UTP18, NOMO3, BRF2, SMIM7, CSRNP2, MFGE8, COX7B, GYPB, CTNNBL1, CFLAR, NPC2, NOP58, ACSL3, GYPC, PCCB, CRLS1, MAP4, PACSIN2, ZNF616, CHCHD6, SMN2, FYTTD1, FXR1, TMTC3, ZFR, HSD17B4, PKIG, BRD8, EIF3M, MAPRE2, TMEM258, HSD17B14, GALNT2, RAB10, CCSER2, CYRIB, GNPAT, EIF2B1, TFDP2, MRPL13, CENPH, RFC1, KLHL7, SLC44A1, RAD17, GNE, ZMYM5, MECP2, EXTL2, GSTO2, PCMT1, EBAG9, MXRA7, NUDT2, VCL, RTN3, KLHL5, G3BP2, SOD1, CIB2, PTPN14, PICALM, NEIL2, ANKRD11, VPS51, APC, RTCA, DEK, COG6, ORC3, BPHL, MDH1, DCAF10, DMAC2, MPZL1, NREP, CMAS, PTBP1, CEP95, ZC2HC1A, PHACTR2, RYK, RBBP4, ARID4B, NAA60, FAM222B, DBN1, TRMT6, CTSB, CFAP298, STK11, ITCH, CCT6A, SPIDR, PAIP2, PPP6C, ZNF585A, MIS18BP1, TTI2, PPP2R5E, TRIM16, NUP155, L3MBTL3, MRE11, EIF2D, ARPC1A, NSMCE1, MIIP, TPD52L2, ATIC, ASRGL1, CDC27, DLGAP4, TRIP4, ATP6V0A1, SLC66A2, ATP23, PCCA, RETREG3, SRRM1, AP2B1, PCID2, RANBP10, SMAD2, SEC24B, OCIAD1, UCP2, ATP2A2, PTCD3, CYSTM1, ERI3, ANO10, NAGK, MOK, NOVA1, NOL8, CNIH1, BCAS2, SMARCAD1, HYCC2, FUNDC2, LAMB1, DHX36, CREBBP, SPPL3, RGPD8, ATP5F1C, PLS3, DPH6, ARPC3, PIK3R3, ZDHHC9, MDFI, BID, BZW2, AGO3, AIDA, PSME4, ARSK, NECTIN3, CYP27A1, RNF138, MTMR12, MRPS11, FYRD1, ZCCHC10, CUL5, HMGB1, NDUFA5, ZPR1, SNX5, RBM4, MINDY2, C6orf89, LDB2, RPLP1, ATF2, LYRM4, TMED10, DPH1, NUSAP1, TENM2, SURF4, PIGU, UQCC6, AKAP13, NOP2, TBC1D23, KANSL3, TMEM165, POGK, PRPF18, EIF3H, KMT5B, NARS2, ZNF791, LARS1, ACVR1B, PYCR1, ARL8B, NUP35, BBIP1, PLSCR4, SPINT2, ARL6IP6, USP53, SIRAL1, HSPE1-MOB4, ITGB1, TXNL4A, RBBP6, CXADR, WAC, DYNLRB1, NUP107, CEP43, IFTAP, AP2A2, UBE2L3, ZNF765, EFCAB14, USP28, PCK2, SMIM14, ZNF286A, CD9, DRG2, TBCK, RABEP1, UBA3, PEDS1, REEP5, PIGG, ZNF615, BUD31, TM9SF4, UBE2K, CENPN, LARP7, ZCCHC17, RREB1, ZMYND8, DFFA, RSF1, TUBGCP2, BLOC1S6, EDC3, NIPSNAP2, PAM16, MAP9, TRIM6, CASK, OGT, FDFT1, BFAR, ABCB7, MICU1, NDUFAF4, ADPGK, UNG, PMP22, SCPEP1, TMEM9, TRMU, WSB1, WFDC2, PPP2R1A, WWP1, CDK2, SEMA6A, DTL, ZNF675, MACF1, PAPOLG, TARS1, EXOSC3, SF3B3, AGPAT4, PHF20, DENND10, RNF213, SLC38A2, CMPK1, CHD2, ZNF587B, SIPA1L1, PSMD3, ERI1, ZNF397, EWSR1, ORC2, PHTF1, SP3, FUT8, SETX, HNRNPA3, TOR2A, NTPCR, ABHD18, MAP3K4, ZFAND3, EHMT1, RMDN1, BAZ1A, HDIP1, GSTM4, NONO, VEZT, ZNF91, CCDC125, HEXA, RAC1, CNOT10, NKAPD1, WDR73, SKP1, HBS1L, CDK5RAP1, NUDCD1, MGME1, EXOSC5, CRYZ, SIKE1, MED21, LPP, IFT22, CAST, RNPEP, MRRF, RALB, GPHRA, CECR2, NPRL3, DENND5A, POLR3F, FAM184A, EIF2AK2, TALDO1, NUDT22, TSN, ANAPC10, SMARCC1, YTHDC1, JOSD2, NIPA2, LAP3, ZKSCAN8, HDDC2, ANKRD12, HYCC1, PTGR1, KIAA1958, SKIC3, CRYZL1, NRDC, HOOK3, LASP1, PXMP2, ATP5PB, FBXO10, HEATR6, RNF13, GRB2, SEH1L, MRPL42, NDUFA7, DCTN5, TMBIM6, PKNOX1, DNTTIP1, EIF3J, PON2, RAD1, HDHD2, CERT1, ATP5MF, SLCO2A1, UBE2D3, XPO6, UBOX5, NDUFB3, IFT81, SART3, GNA12, ABCD4, CCDC138, VPS37A, POLR2B, SCARB1, CETN3, SERPING1, KIZ, RBBP9, PPP6R3, PABIR2, MTX3, SPCS2, CELF4, MORF4L1, METTL22, ST8SIA2, ZNF148, RTRAF, SLC25A26, ARIH2, MMADHC, PPA2, PPFIBP1, APTX, SS18, DAB2, PSMD1, DAP, LGALS3BP, SNAPC3, YWHAE, TXNL1, WDR44, FOLR1, RHNO1, ZFYVE21, CTNND1, FEZ1, USP33, QPCT, GTF2A1, S100A13, CIBAR1, NASP, EMC8, FBXW2, ZNF516, NUP93, P3H1, TP53I11, AMN1, TMEM50A, TM2D1, DSTYK, GOLGA2, TIMM50, ACYP1, ERGIC2, N4BP2, MTMR9, SEPHS1, TRAPPC13, PRMT2, KRIT1, VTI1B, NUMB, MEN1, CNOT4, R3HDM1, NLGN4X, DRG1, FAM234A, SLC35B1, MAPKAP1, UBA1, MRPL52, CREBZF, MATR3, LTN1, PTBP3, CAAP1, CELF2, FIBP, RBM27, HAUS2, SCRN1, THYN1, KHDRBS1, ASS1, PPP1R12A, BPNT1, HNRNPC, AKAP9, MTERF4, NHP2, SECISBP2, SNRNP70, GANAB, MFHAS1, MTRES1, POLDIP3, ARHGAP12, WBP2, ITM2C, TNPO3, CSNK1A1, NOL11, HNRNPD, ARHGAP19, DCUN1D4, DCPH1, MOCS1, TRPC4AP, AAMDC, COPZ1, LRRFIP1, TMEM260, GEMIN2, ICE2, GLMN, ZNF544, CLPP, XRCC6, TRMT61B, ACTR2, GNAS, ZNF253, DLC1, KIFAP3, ZNF143, DRAM2, PRUNE1, MSRB1, F3, UBA6, NDUFA9, CCT4, P4HB, PRPS1, DNAJA3, WASHC3, EXOC5, ZNF93, RBM18, DCP2, KATNA1, SDHAF2, PEX19, GATM, ARFIP1, ALG5, RPS15A, SLC37A4, MAP3K20, ZNF428, CERS5, TPM1, SLC35B4, AGTRAP, NUCB2, RAB31, TKT, FKBP14, NIT2, MAPK8, ATM, TSNAX, LIN54, CHCHD3, MTMR2, SF1, LRRC7, PDCD10, DCTN1, ZNF655, SCRN3, UBXN7, ETS2, DCPS, GFM2, RMP64, TENT2, PRKRA, MED27, RAB11FIP2, SUMO2, PLOD2, BIRC6, SWAP70, ARMC6, UBAP1, PRKACA, CD55, CEP57L1, PDIA3, COX5A, CDCA7, WDR20, DPH5, DNAJB5, C9orf85, RNF14, PCLAF, TES, PRPF39, HNRNPR, TSEN15, ZNF90, TASOR, SEC22C, GID4, CELF1, GPR176, DAGLB, CGRRF1, RAB5B, NDUFB2, IFI27L1, GPX3, DNAJB6, DGCR6L, RPRD1B, ANKRA2, RBM39, PPWD1, KAT6B, STT3A, LGR5, RBM5, TTC19, HMGXB4, SEC23B, IVNS1ABP, ATP5MG, ADAM10, BBX, SNRPD1, CSTPP1, IMPA1, SHOC2, HAUS1, SLC9D1, PBRM1, FNBP4, FAM219B, USP10, PTGES3, CEP41, SLC7A8, FSTL1, RNF4, TOR1AIP2, RIMKLB, DHRS7, AMPH, OGDH, PSMC3, ATR, GFPT1, HNRNPM, TMEM161B, SKA2, BKGD, CPSF2, MRPL9, ZHX1, DMKN, CASP6, UCHL5, WASF1, EMC2, SRSF4, PKM, DDHD2, TYMS, ZFP64, SETD3, PDHA1, TNRC6A, PPP1CA, PLTP, USP39, MRTFA, MRPS9, RHOC, ATF7IP2, ZNF146, MTERF1, ZFYVE16, CSNK1E, G3BP1, WASHC2A, BPGM, TMEM41B, MDH2, BSG, STXBP4, RNF130, UBR4, USP8, CCNC, MRPL4, MTDH, ZNF461, DDX46, PRKAB2, ENTPD5, ZNF772, BAG1, SSB, CCDC112, USB1, PDK1, RFT1, RPAIN, TAX1BP1, TGFBR1, YY1AP1, MRPS22, GABPB1, ODR4, XPA, BCLAF1, TBC1D9B, TMX3, TPST2, WRAP73, PRPSAP2, BTD, CFAP36, POLR2D, ADD1, ARL17A, CALD1, DMWD, SEC11A, SUSD4, TOMM7, EED, ABHD10, HM13, CCNT2, CLINT1, DNALI1, ZMYM1, ATG10, FGFR1OP2, ATRX, GDPD1, HAT1, CDH11, GTF3A, PHC3, PGAP6, RAB28, MMS19, MFSD11, SFXN4, TSLIG3A, NUP153, KPNB1, EEA1, ZNF521, CCDC117, ERICH1, RPS13, SHMT1, CUL2, IDS, LMO4, TMEM263, BOLA3, VAPA, ARGLU1, HSPE1, ASCC1, DYNLT2B, CREB1, DAPK1, RCAN3, RNF41, VCAN, PDCD5, TATDN3, LYSMD3, ZNF260, CAP2, MTA3, YIPF1, SETD5, NDUFAF2, ATAD1, MRS2, SUPV3L1, FRMD4A, MDM4, SYF2, TMEM106B, FBXL12, NMRK1, RBM6, EPN2, RAN, GTF2F1, HEPH, PDLIM3, PARP11, BLVRB, PDCD6IP, GAB2, ZNHIT1, SMARCD1, IL13RA1, GTF2H3, ADGRG2, ADAMTS7, EPS15, C19orf12, RPL35, LSR, LRRCC1, DAAM1, GATC, TYW3, SREBF2, P2RX4, ISYNA1, PSMB5, VPS41, ZBTB35, CTR9, INTS10, FAM171A1, NISCH, ZNF302, EIF4G3, CISD2, RNF2, PNISR, ELMO1, IWS1, CHP1, TUT4, RNF8, PRXL2C, S100A10, UBQLN1, FAM133B, MLLT3, DCTN6, SNAP23, TEAD1, ARF1, FADS1, RWDD1, PSMB7, GNB4, EML4, VTA1, LARP1, SUMF2, PDCD4, CEP57, BAD, DSTN, VDAC3, PTN, ING4, RPS19BP1, PIGT, VMA22, AKIRIN1, ECHDC1, BCL11A, SECISBP2L, MAP1LC3B, VPS26A, BCL2L13, POMK, TRMT11, HIKESHI, ASB1, PNPLA8, TMEM183A, NME6, ANP32E, PPP4R3A, RNF19A, UQCRC1, NME7, ANKRD10, DBI, PGD, RFC2, TP53I3, SFT2D2, TXN, RCN2, PSMD6, TIPIN, CBS, KIAA0232, ZNF232, RNPS1, SPOP, PRKD3, TRIM24, MIER1, LIAS, MAK16, RUFY2, TP53BP2, INTS11, USP3, STX8, FZD6, E2F6, KLHL12, GTF2H1, SNX12, COMMD10, HADHA, PHF3, ACBD5, HDX, GDAP1, LRRC8A, OPA1, MARK3, WHR1, DCAF5, RPLP0, MED1, CANX, DPF2, ENAH, ATP5MC1, TSG101, TRIOBP, KGD4, ALG9, KNSTRN, ETF1, COPE, FKBP10, EZH2, VAMP7, PRPF3, AGL, ITSN1, SUPT20H, THEM4, TMEM267, LSAMP, RBMX, ZKSCAN1, RSU1, RSRC1, MAGOH, CKAP4, ANXA2, ATE1, PTPN1, ARL6IP1, RAB11B, MOSPD1, CYP20A1, DCK, EIF4A1, HDHD5, EXOC6, ARL1, RER1, SPATS2, PPT1, YBX1, ATPAF1, GSTZ1, CAPZB, DNAJC11, PPP2R5C, PSMD12, TFAM, DIABLO, ACOX3, MAX, CLTB, ARHGAP1, TRA2B, LTAP1, ABRAXAS1, IFT88, TMEM50B, CASP3, MITD1, CRELD2, OGA, QKI, SENP6, ZNF217, CCDC77, EFTUD2, PDLIM5, PFKP, SEC31A, RAB18, CD81, LCORL, ZNF682, TRIM33, TATDN1, ALDH7A1, SNF8, DNAJC7, CAMKK2, PACC1, RBM25, ADK, DECR1, LONP2, SRP54, LRRC28, C1QTNF6, SEC23A, STX2, LENG8, CPNE1, MNAT1, FLNB, ZNF507, ARHGEF7, PLGRKT, SUPT5H, BRMS1L, TOX4, ATP6V0D1, BRAT1, CLNS1A, AKR7A2, ABI1, MCM3, MRM3, LEPROTL1, CRMP1, HPS1, GTF2B, JAKMIP1, KDM6A, TIMM23B, CISD1, FAM162A, KDSR, GART, CCDC90B, DDX39B, LDHA, CACYBP, ARV1, MAVS, OIP5, NAA15, TLE2, KAT7, PSMA6, MED29, PWWP2A, NDUFA10, TMEM87A, JMJD1C, PUF60, CCDC91, FGFR1, MIB1, HNRNPH1, TRIM59, CCDC25, GARS1, ME2, NSD3, CAPN12, LDHB, SHPRH, ING3, RPS3, ATXN2, SMARCE1, ATP6AP2, ITGB3BP, KPNA4, TPX2, ERLEC1, CA2, APOBEC3C, RALGPS2, OXSR1, TOR3A, MRTFB, NSD1, CLIP1, POMT1, MCM5, ATP6V1C1, HSDL2, IPO7, PPAT, NOLC1, PIGB, ARPC1B, WASHC4, ARF3, PHC2, LYPLA1, FAM124A, RSL1D1, AIFM1, NDUFAF1, ZNF426, RASGRP1, ATG5, CD151, SLC38A9, NEDD1, IP6K2, TGS1, DAZAP2, ZC3H7A, VPS8, DNAJB1, ZNF92, SUCO, MPPE1, POLR2F, PTBP2, STON1, FAM3C, KPNA6, ZNF639, DHX8, RPN2, KLF6, SELENOF, SLC25A36, RABGGTB, RHPN2, GNPDA2, ACIN1, TIMM17A, MTIF3, USP46, BAG4, CDC42SE2, ZNF451, KLF7, RBPMS, TMEM220, SGCB, NUP37, PHAF1, ELOVL5, TBL1XR1, ARK2N, JPT2, MORN4, RASGEF1B, METTL14, LSM1, SNX14, GABRB3, ABCF1, KLHL6, BTBD3, UGP2, KRABD5, CSDE1, GTF2A2, CCPG1, TERF1, NANS, NUP42, CLTA, TTC39B, AZIN1, COQ2, TIMP1, CBLL1, FBXO22, LAMP2, NEK9, STRADB, NTAQ1, ZNF706, PSEN1, TAOK3, TSPAN17, EIF3L, DCTN3, PPP2R1B, COG4, PLBD2, TOLLIP, FARP1, SUMO1, FER, PBX1, POT1, SCAMP4, PLCXD1, RNF121, NCBP1, TARDBP, PIK3CB, CNPY3, GIT2, LUC7L3, RSPRY1, OAT, MRPS35, SLF1, NFYB, TESC, MSMO1, FOXM1, FAN1, CSNK1D, NFYC, FNDC4, EPRS1, U2AF1, GNL3, ELP2, KCTD1, GOLGA4, CDK12, NT5C3B, NCAPD3, SLC5A6, LCLAT1, ZNF207, GRSF1, CALM1, ATP13A3, RAD51C, MTX2, AP3S1, PARL, KDELR2, RFPL2, MLLT10, HSD17B11, INSIG2, ACSS2, PHETA1, BAZ2B, PCNP, MARCHF7, LIMS1, EFL1, POFUT3, ORC4, BBS4, PARK7, RPL17-C18orf32, NBN, TMA16, SERHL2, SKA1, ATP5MJ, LATS1, ZNF329, DHX30, ACTR10, RNF34, THOC1, SLC35A1, CTBS, CCNL2, SELENOP, PCNX1, ESD, GTPBP10, SCARB2, YIPF6, DNAJC19, DMTF1, USP42, ELL2, NTN4, PGGT1B, PPM1K, ZNF33A, CCND3, RAB25, CDADC1, PARD3, REPS1, PXYLP1, TMEM11, DCUN1D5, RFESD, MYL12A, MAPDA, DYM, TMEM219, HDAC3, JAM3, TBCA, EEF1AKMT2, VMP1, GSTO1, SEC62, PALLD, ZNF738, LDAF1, SMAD1, PITPNB, CCNB1IP1, YIF1B, JAKMIP2, SCYL2, ZNF570, PPP1R2, RHOT1, NSMCE2, KRR1, CTH, GOLGB1, RHOBTB3, PSMA3, DDX55, ELOB, CHTF8, PIK3C2A, TSLIG1, DENND1A, PGPEP1, DDHD1, NAP1L1, BCCIP, DEDD2, FBXL5, DNAJC2, ENOPH1, CKLF, APOO, UBXN4, RBFOX2, ZNF714, RACK1, AASS, PIGS, PSPH, FIS1, ARMC1, IDE, DDX42, RBM17, ZNF292, TMEM14C, KDM5B, EAF1, ILF3, RALY, DNAJC1, COPS3, NDUFS8, UBR5, SERPINB1, NOL10, PDE6D, TESMIN, SNX6, GATD3, LMBR1L, SYVN1, NIPSNAP1, CCAR1, TCOF1, RALBP1, CDKN3, FAM216A, NUP43, TIMM9, AFF1, AMD1, DHRS12, FAM177A1, UBE3B, MOV10, MANF, DCAF13, BCOR, ZNF268, SCAMP1, SMAD5, FOXN2, IFT38, GUF1, YWHAB, FBN2, PAK1, POGZ, CHFR, RBM34, AKR1A1, NOB1, THRAP3, BTF3, UBR7, SMARCA4, KIF2A, ST6GAL1, CDC42, RFX7, STRAP, NDUFS2, SKIC8, CLK3, MAP2K4, DDX56, SPNS1, TUSC3, DHCR24, ARL17B, CNOT1, RFFL, CCZ1B, NLN, KCTD5, PMPCB, KIAA1328, BPNT2, SETD4, SNX7, P3H4, TBPL1, DNTTIP2, BAX, PRKAA1, EIF2B3, TRPC1, ZWILCH, HACD3, UBE2G1, IQCB1, AIP, IL10RB, NRBF2, ELP3, ATP5PD, PMPCA, LSM14A, EXOC1, RPS5, MSL3, EI24, RIPK2, UBL7, NAIP, NDST1, RAD54L2, SH3GLB1, URGCP, ABI2, SCML2, SMARCB1, GGPS1, BOD1L1, ITGB1BP1, FKBP8, CRTAP, WAPL, ZNF480
